Paper: PMC4549069
Source: Rummagene, which extracts columns of genes from supplementary tables. Genes are given as human symbols even where the study used another organism, and not in the table's order.

Column: pone.0136216.s013.docx-0-
Caption: protein-coding gene positively correlates with the prevalence of nonsynonymous mutations in protein coding region (**S5 Table**)  The number of non-synonymous mutations of non-homoplasmic variants in mitochondrial protein coding genes.(DOCX)  Click here for additional data file
Genes (10): MT-ND5, C2, MT-ND6, MT-ND4L, MT-ATP8, MT-ND1, MT-ND2, MT-ATP6, MT-ND4, MT-ND3

Column: pone.0136216.s010.docx-0-Mt_gene
Caption: 95%. We found 54 homoplasmic variants found in any of non-stem or stem cells (**S2 Table**)  Homoplasmic variants found in any of non-stem or stem cells developed from women (ID #11, #30, and #31).(DOCX)  Click here for additional data file
Genes (9): MT-ND1, MT-CO1, MT-CO3, MT-ND5, MT-ND6, MT-ATP6, MT-ND2, MT-ND4, MT-CYB
